Paper: PMC4470683
Source: Rummagene, which extracts columns of genes from supplementary tables. Genes are given as human symbols even where the study used another organism, and not in the table's order.

Column: pcbi.1004202.s014.docx-0-Gene_symbol
Caption: literature searching method. Of these 19 genes, 15 were found in the human SPNetwork (**S2 Table**)  Metformin upstream genes and their sources.(DOCX)  Click here for additional data file
Genes (65): ABCC8, ACACA, ACACB, ADIPOQ, ATM, BDNF, C11orf65, CAPN10, CRTC2, CYP3A4, GHRL, GPAM, HMGCR, IRS1, KCNJ11, LEP, LPL, MAPK7, MLXIPL, MLYCD, MTOR, NAMPT, NDUFA1, NDUFA11, NDUFA2, NDUFAB1, NDUFB4, NDUFS1, NDUFS2, NDUFS4, NDUFS6, NDUFV1, NR0B2, NR1I2, PPARG, PPARGC1A, PRKAA1, PRKAA2, PRKAB1, PRKAB2, PRKAG1, PRKAG2, PRKAG3, RETN, SERPINA12, SIRT1, SLC22A1, SLC22A2, SLC22A3, SLC27A1, SLC27A2, SLC29A4, SLC2A4, SLC30A8, SLC47A1, SLC47A2, SLCO1B1, SLCO1B3, SREBF1, SRR, STK11, TBC1D4, THBS1, TP53, TP73

Column: pcbi.1004202.s017.xlsx-Metformin_SPNetwork-Node_A
Caption: The final metformin-specific SPNetwork generated above comprised 477 nodes and 1,366 edges (Fig 3B, **S5 Table**)  Pairs of metformin-specific signaling pathway network (SPNetwork).(XLSX)  Click here for additional data file
Genes (356): AASDHPPT, ABCB4, ABCC1, ABCC2, ABCC8, ABCD2, ACACB, ACADM, ACADVL, ACAP1, ACLY, ACOX1, ACSS2, ACTL6A, ADAM17, ADIPOQ, AGPAT1, AGTR1, AHR, AKR1C4, AKT1, ALB, ALDH1A1, ALDOB, AMBP, AMN, ANGPT2, ANKRD1, ANPEP, APOA1, APOA2, APOA4, APOC2, APOE, AR, ASCL1, ASPH, ATF1, ATF2, ATF3, ATF4, ATF7, ATM, ATP5F1C, ATP5PF, BACH1, BAMBI, BCAT1, BCL10, BCL2, BCL2L1, BCL6, BDH1, BDNF, BIRC5, BLMH, BMAL1, BMP6, BRCA1, BRSK1, BTG2, CAB39, CACNA1B, CAPN1, CAV3, CD274, CD47, CD86, CD9, CDC25A, CDC42, CDKN1A, CDKN2B, CDX2, CHEK2, CHRNE, COL1A2, COL2A1, COL4A1, COL4A2, CREB1, CRTC1, CRTC2, CSTA, CTBP2, CUBN, CYBA, CYBB, CYC1, CYLD, CYP11B2, CYP19A1, CYP2C9, CYP2F1, CYP2J2, CYP3A4, CYP8B1, DAB2, DAPK1, DBH, DBI, DMD, DNAJB4, DPAGT1, DRD2, DYRK2, EEF1A1, EEF2K, EGR1, EHD4, EIF2AK2, EIF4E, ELN, ENO3, EP300, ERBB2, ESR1, ETS1, EXOC2, EXOC5, FABP2, FABP6, FAM120B, FANCE, FASN, FBN1, FCGRT, FDFT1, FES, FLI1, FOS, FOSB, FOSL1, FOSL2, FOXA2, FOXC1, FOXO1, FOXO4, FUS, GATA4, GATA6, GBP1, GCG, GCLC, GDF15, GGT1, GH2, GHRL, GK, GLI3, GNAO1, GNB5, GPAM, GRM7, GTF2I, H1-4, HBZ, HDAC1, HDAC5, HES6, HIVEP3, HLA-E, HLTF, HNF1A, HNF4A, HNF4G, HNRNPK, HOXA10, HOXA9, HRG, HSF1, HSF2, IDH1, IDO1, IER3, IFI6, IGF1, IGFALS, IGFBP4, IKZF1, IL17F, IL1A, IL4, ILK, IRF2, IRF3, IRF4, IRF8, IRS1, ISG15, ITGA4, ITGA5, ITGA6, ITGAM, ITGAV, ITGAX, ITGB1, ITGB4, JAK1, JAK3, JAML, JUN, JUNB, JUND, KLF4, KLK3, KRT16, LAMTOR3, LCAT, LDLR, LEP, LEPR, LHCGR, LPL, LRP2, MADCAM1, MAF, MAFG, MAML1, MAP2K4, MAP2K5, MAPK1, MAPK3, MAX, MB, MC2R, MDM2, MECOM, MEF2A, MEF2D, MGP, MLX, MLXIPL, MMP1, MMP9, MNAT1, MSR1, MTA1, MTOR, MTTP, MVP, MXI1, MYC, MYCN, MYOD1, NANOG, NCOA1, NCOA6, NFATC1, NFYB, NGFR, NHERF1, NKX2-5, NME1, NQO1, NR0B2, NR1D1, NR1H2, NR1H3, NR1I2, NR1I3, NR2F1, NR2F2, NR3C1, NR4A2, NTRK2, OPRM1, PARP1, PBX1, PBX2, PCNA, PCSK1, PCSK9, PCYT2, PDE9A, PDGFA, PDGFB, PHOX2A, PHOX2B, PIM1, PIN1, PINX1, PKN1, PLAU, PLD1, PLK3, PLTP, POMC, POU2F1, POU3F2, PPARA, PPARD, PPARG, PPARGC1A, PPP1R13L, PRDM1, PRKAA2, PRKAB1, PRKAB2, PRKAG2, PRKCA, PRKCG, PRKD1, PRODH, PROX1, PTGES3, PTPN1, PTPRC, RAB5A, RARA, RARB, RARG, RB1CC1, RCHY1, REG1A, REL, RELA, RFC1, RHOA, RIN1, ROR1, RPS6KB1, RPTOR, RXRA, RXRB, RXRG, SERPINE1, SETDB1, SHH, SIK2, SIK3, SIRT1, SLC22A1, SLC2A4, SMAD3, SMAD4, SMARCD3, SORT1, SP1, SP3, SREBF2, SRF, STAT1, STAT3, SUB1, TBP, TCF7, TCF7L1, TCF7L2, TERT, TFAP2C, TGFA, TP53, TP73, TRRAP, VEGFD

Column: pcbi.1004202.s017.xlsx-Metformin_SPNetwork-Node_B
Genes (339): ANGPT2, APOA1, APOA2, APOA4, APOC2, APOE, ATF3, ATF4, ATF7, ATP5PF, BACH1, BCL2, BCL2L1, BCL6, BDNF, BIK, BMAL1, BMP6, BRCA1, CCL1, CDC42, CDKN1A, CDX2, CHEK2, CREB1, CRTC2, CUBN, CUL3, CYBB, CYCS, CYP19A1, CYP1A2, DBH, DYRK2, EGR1, EHD4, EP300, ESR1, ETS1, EWSR1, EXOC5, FABP6, FANCE, FASN, FES, FKBP8, FLI1, FOS, FOSB, FOSL1, FOSL2, FOXA2, FOXA3, FOXO1, FOXO4, FUS, GATA4, GATA6, GCG, GDF15, GLI3, GNAO1, GPAM, GRM7, GTF2I, HADH, HDAC1, HDAC5, HES6, HMGCS1, HNF1A, HNF4A, HNF4G, HNRNPK, HOXA10, HSF2, IFI6, IGF1, IGFBP5, IL32, IL4, ILK, IRAK4, IRF2, IRF3, IRF4, IRF8, IRS1, ISG15, ITGA10, ITGA4, ITGA5, ITGA6, ITGAV, ITGAX, ITGB1, ITGB4, ITGB6, ITSN2, JAK1, JAK3, JUN, JUNB, JUND, KCNJ11, KLF4, KLF6, KLK3, KRT16, LCAT, LDLR, LDLRAP1, LEP, LEPR, LPA, LPL, LRP2, MADCAM1, MAF, MAFB, MAFG, MAK, MAML1, MAP2, MAP3K2, MAPK1, MAPK3, MAPK7, MAPT, MAX, MDM2, MDM4, MEF2A, MEF2D, MGP, MLX, MLXIPL, MMP1, MMP9, MNAT1, MTA1, MTF1, MTOR, MTTP, MXI1, MYC, MYCN, MYL9, MYOD1, NACA, NCOA1, NCOA6, NEUROG3, NFATC1, NFE2L2, NFYB, NGFR, NHERF1, NKX2-5, NME1, NME2, NMI, NPPA, NQO1, NR0B2, NR1D1, NR1H2, NR1H3, NR1I2, NR1I3, NR2F1, NR2F2, NR2F6, NR3C1, NR4A2, NR5A1, NR5A2, NTRK2, ODC1, OPRM1, PAK5, PARP1, PATZ1, PBX1, PBX2, PCK2, PCNA, PCSK1, PDE9A, PDGFB, PDGFRA, PDK4, PENK, PER2, PHOX2A, PHOX2B, PIM1, PIN1, PKD1, PKLR, PLAU, PLD1, PLG, PLK3, PMP22, POMC, POU2F1, POU3F2, PPARA, PPARD, PPARG, PPARGC1A, PPP1R12A, PPP1R13L, PPP2R2B, PRDM1, PRKAA2, PRKAB2, PRKAG2, PRKCA, PRKCG, PRKD1, PRODH, PROX1, PTGES3, PTPN1, RARA, RARB, RARG, RB1CC1, RBPJ, RCHY1, REL, RELA, REN, RFC1, RHOA, RIN1, RIPK2, RORA, RPL21, RPS6KA6, RPS6KB1, RPTOR, RREB1, RXRA, RXRB, RXRG, SAR1B, SCG2, SEMA4D, SENP1, SERPINE1, SETDB1, SFTPB, SHBG, SHC1, SHH, SIK2, SIK3, SIRT1, SIVA1, SLA, SLC10A1, SLC22A1, SLC22A6, SLC22A7, SLC28A1, SLC2A4, SLC6A2, SLCO1B1, SLCO1B3, SMAD1, SMAD3, SMAD4, SND1, SOCS5, SORT1, SP1, SP3, SPIB, SREBF1, SREBF2, SRF, SST, STAT1, STAT3, STIL, STK11, STX3, SUB1, SUGT1, SULT2A1, SVIL, TAT, TBP, TBX3, TBXA2R, TCF12, TCF7, TCF7L1, TCF7L2, TEAD3, TEAD4, TERT, TFAP2C, TGFA, TGFB2, TGFBI, TGIF1, THBD, THBS1, THPO, THRA, TLE2, TNFSF11, TP53, TP73, TPT1, TRIAP1, TRIP10, TRPC1, TRRAP, TXLNG, UBTF, UCP2, UGDH, USF2, USP7, VEGFD, VIM, XYLT1, YWHAH, ZBTB16, ZEB1, ZFHX3, ZIC3, ZNF24, ZNF274

Column: pcbi.1004202.s018.xlsx-Sheet1-Gene_Symbol
Caption: the metformin upstream genes, 58 to the metformin downstream genes, and 384 novel genes (**S6 Table**)  List of genes in the metformin-specific SPNetwork.(XLSX)  Click here for additional data file
Genes (477): AASDHPPT, ABCB4, ABCC1, ABCC2, ABCC8, ABCD2, ACACB, ACADM, ACADVL, ACAP1, ACLY, ACOX1, ACSS2, ACTL6A, ADAM17, ADIPOQ, AGPAT1, AGTR1, AHR, AKR1C4, AKT1, ALB, ALDH1A1, ALDOB, AMBP, AMN, ANGPT2, ANKRD1, ANPEP, APOA1, APOA2, APOA4, APOC2, APOE, AR, ASCL1, ASPH, ATF1, ATF2, ATF3, ATF4, ATF7, ATM, ATP5F1C, ATP5PF, BACH1, BAMBI, BCAT1, BCL10, BCL2, BCL2L1, BCL6, BDH1, BDNF, BIK, BIRC5, BLMH, BMAL1, BMP6, BRCA1, BRSK1, BTG2, CAB39, CACNA1B, CAPN1, CAV3, CCL1, CD274, CD47, CD86, CD9, CDC25A, CDC42, CDKN1A, CDKN2B, CDX2, CHEK2, CHRNE, COL1A2, COL2A1, COL4A1, COL4A2, CREB1, CRTC1, CRTC2, CSTA, CTBP2, CUBN, CUL3, CYBA, CYBB, CYC1, CYCS, CYLD, CYP11B2, CYP19A1, CYP1A2, CYP2C9, CYP2F1, CYP2J2, CYP3A4, CYP8B1, DAB2, DAPK1, DBH, DBI, DMD, DNAJB4, DPAGT1, DRD2, DYRK2, EEF1A1, EEF2K, EGR1, EHD4, EIF2AK2, EIF4E, ELN, ENO3, EP300, ERBB2, ESR1, ETS1, EWSR1, EXOC2, EXOC5, FABP2, FABP6, FAM120B, FANCE, FASN, FBN1, FCGRT, FDFT1, FES, FKBP8, FLI1, FOS, FOSB, FOSL1, FOSL2, FOXA2, FOXA3, FOXC1, FOXO1, FOXO4, FUS, GATA4, GATA6, GBP1, GCG, GCLC, GDF15, GGT1, GH2, GHRL, GK, GLI3, GNAO1, GNB5, GPAM, GRM7, GTF2I, H1-4, HADH, HBZ, HDAC1, HDAC5, HES6, HIVEP3, HLA-E, HLTF, HMGCS1, HNF1A, HNF4A, HNF4G, HNRNPK, HOXA10, HOXA9, HRG, HSF1, HSF2, IDH1, IDO1, IER3, IFI6, IGF1, IGFALS, IGFBP4, IGFBP5, IKZF1, IL17F, IL1A, IL32, IL4, ILK, IRAK4, IRF2, IRF3, IRF4, IRF8, IRS1, ISG15, ITGA10, ITGA4, ITGA5, ITGA6, ITGAM, ITGAV, ITGAX, ITGB1, ITGB4, ITGB6, ITSN2, JAK1, JAK3, JAML, JUN, JUNB, JUND, KCNJ11, KLF4, KLF6, KLK3, KRT16, LAMTOR3, LCAT, LDLR, LDLRAP1, LEP, LEPR, LHCGR, LPA, LPL, LRP2, MADCAM1, MAF, MAFB, MAFG, MAK, MAML1, MAP2, MAP2K4, MAP2K5, MAP3K2, MAPK1, MAPK3, MAPK7, MAPT, MAX, MB, MC2R, MDM2, MDM4, MECOM, MEF2A, MEF2D, MGP, MLX, MLXIPL, MMP1, MMP9, MNAT1, MSR1, MTA1, MTF1, MTOR, MTTP, MVP, MXI1, MYC, MYCN, MYL9, MYOD1, NACA, NANOG, NCOA1, NCOA6, NEUROG3, NFATC1, NFE2L2, NFYB, NGFR, NHERF1, NKX2-5, NME1, NME2, NMI, NPPA, NQO1, NR0B2, NR1D1, NR1H2, NR1H3, NR1I2, NR1I3, NR2F1, NR2F2, NR2F6, NR3C1, NR4A2, NR5A1, NR5A2, NTRK2, ODC1, OPRM1, PAK5, PARP1, PATZ1, PBX1, PBX2, PCK2, PCNA, PCSK1, PCSK9, PCYT2, PDE9A, PDGFA, PDGFB, PDGFRA, PDK4, PENK, PER2, PHOX2A, PHOX2B, PIM1, PIN1, PINX1, PKD1, PKLR, PKN1, PLAU, PLD1, PLG, PLK3, PLTP, PMP22, POMC, POU2F1, POU3F2, PPARA, PPARD, PPARG, PPARGC1A, PPP1R12A, PPP1R13L, PPP2R2B, PRDM1, PRKAA2, PRKAB1, PRKAB2, PRKAG2, PRKCA, PRKCG, PRKD1, PRODH, PROX1, PTGES3, PTPN1, PTPRC, RAB5A, RARA, RARB, RARG, RB1CC1, RBPJ, RCHY1, REG1A, REL, RELA, REN, RFC1, RHOA, RIN1, RIPK2, ROR1, RORA, RPL21, RPS6KA6, RPS6KB1, RPTOR, RREB1, RXRA, RXRB, RXRG, SAR1B, SCG2, SEMA4D, SENP1, SERPINE1, SETDB1, SFTPB, SHBG, SHC1, SHH, SIK2, SIK3, SIRT1, SIVA1, SLA, SLC10A1, SLC22A1, SLC22A6, SLC22A7, SLC28A1, SLC2A4, SLC6A2, SLCO1B1, SLCO1B3, SMAD1, SMAD3, SMAD4, SMARCD3, SND1, SOCS5, SORT1, SP1, SP3, SPIB, SREBF1, SREBF2, SRF, SST, STAT1, STAT3, STIL, STK11, STX3, SUB1, SUGT1, SULT2A1, SVIL, TAT, TBP, TBX3, TBXA2R, TCF12, TCF7, TCF7L1, TCF7L2, TEAD3, TEAD4, TERT, TFAP2C, TGFA, TGFB2, TGFBI, TGIF1, THBD, THBS1, THPO, THRA, TLE2, TNFSF11, TP53, TP73, TPT1, TRIAP1, TRIP10, TRPC1, TRRAP, TXLNG, UBTF, UCP2, UGDH, USF2, USP7, VEGFD, VIM, XYLT1, YWHAH, ZBTB16, ZEB1, ZFHX3, ZIC3, ZNF24, ZNF274

Column: pcbi.1004202.s018.xlsx-Sheet2-AASDHPPT
Caption: the metformin upstream genes, 58 to the metformin downstream genes, and 384 novel genes (**S6 Table**)  List of genes in the metformin-specific SPNetwork.(XLSX)  Click here for additional data file
Genes (476): ABCB4, ABCC1, ABCC2, ABCC8, ABCD2, ACACB, ACADM, ACADVL, ACAP1, ACLY, ACOX1, ACSS2, ACTL6A, ADAM17, ADIPOQ, AGPAT1, AGTR1, AHR, AKR1C4, AKT1, ALB, ALDH1A1, ALDOB, AMBP, AMN, ANGPT2, ANKRD1, ANPEP, APOA1, APOA2, APOA4, APOC2, APOE, AR, ASCL1, ASPH, ATF1, ATF2, ATF3, ATF4, ATF7, ATM, ATP5F1C, ATP5PF, BACH1, BAMBI, BCAT1, BCL10, BCL2, BCL2L1, BCL6, BDH1, BDNF, BIK, BIRC5, BLMH, BMAL1, BMP6, BRCA1, BRSK1, BTG2, CAB39, CACNA1B, CAPN1, CAV3, CCL1, CD274, CD47, CD86, CD9, CDC25A, CDC42, CDKN1A, CDKN2B, CDX2, CHEK2, CHRNE, COL1A2, COL2A1, COL4A1, COL4A2, CREB1, CRTC1, CRTC2, CSTA, CTBP2, CUBN, CUL3, CYBA, CYBB, CYC1, CYCS, CYLD, CYP11B2, CYP19A1, CYP1A2, CYP2C9, CYP2F1, CYP2J2, CYP3A4, CYP8B1, DAB2, DAPK1, DBH, DBI, DMD, DNAJB4, DPAGT1, DRD2, DYRK2, EEF1A1, EEF2K, EGR1, EHD4, EIF2AK2, EIF4E, ELN, ENO3, EP300, ERBB2, ESR1, ETS1, EWSR1, EXOC2, EXOC5, FABP2, FABP6, FAM120B, FANCE, FASN, FBN1, FCGRT, FDFT1, FES, FKBP8, FLI1, FOS, FOSB, FOSL1, FOSL2, FOXA2, FOXA3, FOXC1, FOXO1, FOXO4, FUS, GATA4, GATA6, GBP1, GCG, GCLC, GDF15, GGT1, GH2, GHRL, GK, GLI3, GNAO1, GNB5, GPAM, GRM7, GTF2I, H1-4, HADH, HBZ, HDAC1, HDAC5, HES6, HIVEP3, HLA-E, HLTF, HMGCS1, HNF1A, HNF4A, HNF4G, HNRNPK, HOXA10, HOXA9, HRG, HSF1, HSF2, IDH1, IDO1, IER3, IFI6, IGF1, IGFALS, IGFBP4, IGFBP5, IKZF1, IL17F, IL1A, IL32, IL4, ILK, IRAK4, IRF2, IRF3, IRF4, IRF8, IRS1, ISG15, ITGA10, ITGA4, ITGA5, ITGA6, ITGAM, ITGAV, ITGAX, ITGB1, ITGB4, ITGB6, ITSN2, JAK1, JAK3, JAML, JUN, JUNB, JUND, KCNJ11, KLF4, KLF6, KLK3, KRT16, LAMTOR3, LCAT, LDLR, LDLRAP1, LEP, LEPR, LHCGR, LPA, LPL, LRP2, MADCAM1, MAF, MAFB, MAFG, MAK, MAML1, MAP2, MAP2K4, MAP2K5, MAP3K2, MAPK1, MAPK3, MAPK7, MAPT, MAX, MB, MC2R, MDM2, MDM4, MECOM, MEF2A, MEF2D, MGP, MLX, MLXIPL, MMP1, MMP9, MNAT1, MSR1, MTA1, MTF1, MTOR, MTTP, MVP, MXI1, MYC, MYCN, MYL9, MYOD1, NACA, NANOG, NCOA1, NCOA6, NEUROG3, NFATC1, NFE2L2, NFYB, NGFR, NHERF1, NKX2-5, NME1, NME2, NMI, NPPA, NQO1, NR0B2, NR1D1, NR1H2, NR1H3, NR1I2, NR1I3, NR2F1, NR2F2, NR2F6, NR3C1, NR4A2, NR5A1, NR5A2, NTRK2, ODC1, OPRM1, PAK5, PARP1, PATZ1, PBX1, PBX2, PCK2, PCNA, PCSK1, PCSK9, PCYT2, PDE9A, PDGFA, PDGFB, PDGFRA, PDK4, PENK, PER2, PHOX2A, PHOX2B, PIM1, PIN1, PINX1, PKD1, PKLR, PKN1, PLAU, PLD1, PLG, PLK3, PLTP, PMP22, POMC, POU2F1, POU3F2, PPARA, PPARD, PPARG, PPARGC1A, PPP1R12A, PPP1R13L, PPP2R2B, PRDM1, PRKAA2, PRKAB1, PRKAB2, PRKAG2, PRKCA, PRKCG, PRKD1, PRODH, PROX1, PTGES3, PTPN1, PTPRC, RAB5A, RARA, RARB, RARG, RB1CC1, RBPJ, RCHY1, REG1A, REL, RELA, REN, RFC1, RHOA, RIN1, RIPK2, ROR1, RORA, RPL21, RPS6KA6, RPS6KB1, RPTOR, RREB1, RXRA, RXRB, RXRG, SAR1B, SCG2, SEMA4D, SENP1, SERPINE1, SETDB1, SFTPB, SHBG, SHC1, SHH, SIK2, SIK3, SIRT1, SIVA1, SLA, SLC10A1, SLC22A1, SLC22A6, SLC22A7, SLC28A1, SLC2A4, SLC6A2, SLCO1B1, SLCO1B3, SMAD1, SMAD3, SMAD4, SMARCD3, SND1, SOCS5, SORT1, SP1, SP3, SPIB, SREBF1, SREBF2, SRF, SST, STAT1, STAT3, STIL, STK11, STX3, SUB1, SUGT1, SULT2A1, SVIL, TAT, TBP, TBX3, TBXA2R, TCF12, TCF7, TCF7L1, TCF7L2, TEAD3, TEAD4, TERT, TFAP2C, TGFA, TGFB2, TGFBI, TGIF1, THBD, THBS1, THPO, THRA, TLE2, TNFSF11, TP53, TP73, TPT1, TRIAP1, TRIP10, TRPC1, TRRAP, TXLNG, UBTF, UCP2, UGDH, USF2, USP7, VEGFD, VIM, XYLT1, YWHAH, ZBTB16, ZEB1, ZFHX3, ZIC3, ZNF24, ZNF274

Column: pcbi.1004202.s016.docx-0-Gene_symbol
Caption: shared between the two sets of TFs. Thus, we identified 66 TFs in total (**S4 Table**)  Metformin downstream genes encoding transcription factors inferred from metformin-induced gene expression data from Connectivity Map.(DOCX)  Click here for additional data file
Genes (66): ATF1, ATF3, ATF4, ATF7, BACH1, BORCS8-MEF2B, EBF1, ESR1, ETS1, FOS, FOSB, FOSL1, FOSL2, FOXO1, FOXO4, GATA4, HNF4A, HNF4G, HOXA5, HSF1, HSF2, IKZF1, IRF2, IRF3, IRF4, IRF5, IRF6, IRF8, JUN, JUNB, JUND, MECOM, MEF2A, MTF1, MYCN, NR1H2, NR1H3, NR1I2, NR1I3, NR2F1, NR2F2, NR3C1, PATZ1, POU3F1, PPARA, PPARD, PPARG, PRDM1, RARA, RARB, RARG, REL, RELA, RREB1, RXRA, RXRB, SMAD3, SRF, TBP, TBX3, TCF7, TCF7L1, TEAD3, TEAD4, TFAP2C, ZIC3
